Source: Rummagene, which extracts columns of genes from supplementary tables. Genes are given as human symbols even where the study used another organism, and not in the table's order.

Genes (12): BCL3, NPR3, FGF7, TNFRSF8, ULBP2, SDC1, PSME2, NFKBIE, SEMA6D, IL22RA1, IL2RG, IL18
Column: 12935_2023_Article_2917.nxml--ID
Caption: We extracted 56,753 genes from the TCGA database, including 94**2**  Immunity-related DEGs significantly associated with overall survivalULBP2BCL3IL18NFKBIEIGHESEMA6DFGF7IL22RA1IL2RGNPR3SDC1TNFRSF8TRBC2TRBV5-5TRDV1PSME2

Paper: PMC10111802
